Paper: PMC3900804
Source: Rummagene, which extracts columns of genes from supplementary tables. Genes are given as human symbols even where the study used another organism, and not in the table's order.

Column: thnov04p0215.nxml--Unnamed_0
Caption: predicted liver-specificity as well as the three traditional hepatotoxicity biomarkers of ALT, AST, and GLUD**1**  Plasma protein-level changes following liver injury. Using label-free antibody array (SPRI), Western blot (WB), and iTRAQ (MS) methods, 23 protein level changes were observed in mouse plasma. Three proteins are conventional liver function biomarkers and 20 are potentially novel biomarkers. SPRI and MS results are given as log2 ratios and WB results are given qualitatively. Increased (↑), decreased (↓) and unchanged (↔) measurements are indicated by arrow directions. A dash (-) indicates a protein that was not targeted by that technologySymbolAGXTALDH1L1ALDOBASGR1ASGR2ASLBHMTCPS1DPYSFAHFBP1GNMTHMGCS2HPDMAT1AMB-COMTCPPLGRBP4TFALBALT (GPT1)†AST (GOT1)†GLUD1†
Genes (20): HMGCS2, ASL, FAH, ASGR1, BHMT, AGXT, MAT1A, GNMT, PLG, CPS1, TF, ALDOB, ASGR2, FBP1, HPD, CP, RBP4, ALDH1L1, DPYS, ALB
